Paper: PMC6057887
Gene lists read by software from the paper's tables and supplementary files (Rummagene). Names were converted to human gene symbols, whatever the organism studied; row order is not kept.

Column: 41598_2018_29504_MOESM2_ESM.docx-2-Gene
Caption: and 3 established BOS grade 1–3 and 5 LTRswith stable lung function (Supplementary Table **S1**)  Supplementary Tables
Genes (15): RPS6KA5, HDAC1, HDAC5, NCOA1, HDAC2, MECP2, CIITA, PRMT6, RNF2, DZIP3, SETDB2, UBE2A, HDAC3, RPS6KA3, MBD2

Column: 41598_2018_29504_MOESM2_ESM.docx-4-Gene
Caption: and 3 established BOS grade 1–3 and 5 LTRswith stable lung function (Supplementary Table **S1**)  Supplementary Tables
Genes (23): HDAC8, HDAC2, NCOA6, KAT6A, UBE2B, RPS6KA5, CIITA, NEK6, PRMT8, RNF2, KAT6B, DNMT3B, DZIP3, DNMT1, UBE2A, USP16, MECP2, MYSM1, HDAC3, PRMT3, SETDB2, EZH2, HDAC1

Column: 41598_2018_29504_MOESM2_ESM.docx-6-Gene
Caption: and 3 established BOS grade 1–3 and 5 LTRswith stable lung function (Supplementary Table **S1**)  Supplementary Tables
Genes (10): PRMT8, EZH2, PRMT3, SETDB2, HDAC3, HDAC8, HDAC1, HDAC2, DNMT3B, DNMT1
